Paper: PMC12328216
Source: Rummagene, which extracts columns of genes from supplementary tables. Genes are given as human symbols even where the study used another organism, and not in the table's order.

Column: 41586_2025_9166_MOESM1_ESM.pdf-0-Unnamed_1
Genes (30): DSG1, EDN2, RRAD, CLIC3, CAPN14, KRT1, CALB1, TGM1, MLIP, CNGA1, POF1B, CYP2C9, MGAT3, DEFB103A, PLBD1, FLG, CDH16, FRY, BNIPL, CRNN, FETUB, SDR9C7, PADI1, PHACTR3, LYPD2, EPB41L4B, SMPD3, RDH12, FAM3D, KRT78

Column: 41586_2025_9166_MOESM1_ESM.pdf-1-SLC26A9
Genes (42): PIP5K1B, CYP4F22, ATP6V0D2, KCNE1, FAM47E, SLURP1, SLC2A5, AZGP1, AQP6, VSIG10L, TMPRSS11D, SCNN1B, IGFBP3, GCNT3, CSGALNACT1, ASPG, DEFB1, CD36, ATP2C2, CDH26, TPO, ADAMTS9, FLVCR2, CPXM2, WFDC12, EDAR, SPRR2D, PPP1R3C, CHI3L1, GNRHR, RGS9BP, CMKLR2, AADACL2, TRIML1, TPRG1, CAPNS2, SPRR2G, SCGB2A1, EVPLL, SLC38A10, SPINK7, NELL2

Column: 41586_2025_9166_MOESM1_ESM.pdf-2-PDZRN3
Genes (41): DNASE1, TMPRSS3, DKK4, AGR2, GABRP, TMC5, IL20RA, KRT34, EPCIP, KALRN, KRT10, ZNF541, SNED1, MINDY1, FAM43A, RAPGEFL1, S100Z, FREM1, SH3GL3, MSMB, VIPR1, ABCA12, RSAD2, ABLIM3, ROPN1, SSBP2, ANKRD11, SPINK1, ACP3, KLK13, GREM2, EGF, RHBG, PPP2R2C, LYG2, KLK6, PPFIA4, PSG1, MBD2, INPP4B, C2CD4B

Column: 41586_2025_9166_MOESM1_ESM.pdf-3-AMY1C
Genes (5): FABP5, SLITRK6, VNN2, CCL17, ST6GALNAC1

Column: 41586_2025_9166_MOESM7_ESM.xlsx-1b-NPEC1-BMI1
Genes (10): CLIC3, CYP2C9, FRY, TMPRSS3, RGS9BP, SLC26A9, CMKLR2, POF1B, CNGA1, EDAR
